Gene lists read by software from the paper's tables and supplementary files (Rummagene). Names were converted to human gene symbols, whatever the organism studied; row order is not kept.

Genes (13): MMP2, TIMP1, COL4A1, RPL19, MMP9, COL1A1, IL6, TIMP3, MMP14, TIMP4, TIMP2, COL3A1, TNF
Column: jcmm0013-4432.pdf-1-Unnamed_1

Genes (15): MMP14, MMP3, MMP9, COL3A1, TIMP2, TNF, MMP1, MMP7, MMP13, MMP2, TNFRSF1A, TIMP1, TNFRSF1B, TIMP3, COL1A1
Column: jcmm0013-4432.pdf-6-Non-incisional_hernia

Genes (10): TNFRSF1A, MMP14, TNFRSF1B, MMP2, TIMP4, MMP1, COL3A1, TIMP3, MMP9, TIMP2
Column: jcmm0013-4432.pdf-6-Unnamed_2

Genes (9): TIMP2, TNF, TIMP4, MMP9, TIMP1, COL1A1, MMP14, COL3A1, MMP1
Column: jcmm0013-4432.pdf-6-Unnamed_4

Genes (8): MMP13, MMP14, TNFRSF1B, TNF, MMP9, TNFRSF1A, MMP1, MMP3
Column: jcmm0013-4432.pdf-8-Aponeurosis

Genes (5): TNFRSF1A, MMP2, MMP9, MMP7, MMP3
Column: jcmm0013-4432.pdf-8-Unnamed_2

Paper: PMC4515059
